Paper: PMC11194177
Gene lists read by software from the paper's tables and supplementary files (Rummagene). Names were converted to human gene symbols, whatever the organism studied; row order is not kept.

Column: CNS-30-e14811-s001.xlsx-Sheet1-Table_S3_Experimental_and_Clinical_Trials_of_key_proteins_in_Neurological_Disorders
Genes (5): SLAMF1, CCL8, CD274, GDNF, DNER
